Source: Rummagene, which extracts columns of genes from supplementary tables. Genes are given as human symbols even where the study used another organism, and not in the table's order.

Genes (5): KRT1 KRT3 KRT7 KRT4 KRT5
Column: v1.xml-Table_2-Statement

Paper: PMC7613473
